Source: Rummagene, which extracts columns of genes from supplementary tables. Genes are given as human symbols even where the study used another organism, and not in the table's order.

Genes (14): ABCC4, AOX1, CXCL2, FBLN2, FSTL5, IL6, IMPDH1, ITPA, MOCOS, NRXN3, NUDT15, ST3GAL1, TPMT, XDH
Column: NIHMS1554685-supplement-1.docx-0-GENE
Caption: remaining sixty SNPs. Thus, a total of sixty SNPs were included in our analysis (**Supplementary Table 1**)  Supplementary Table 1: Selected SNPs

Paper: PMC7426242
